Source: Rummagene, which extracts columns of genes from supplementary tables. Genes are given as human symbols even where the study used another organism, and not in the table's order.

Genes (71): ACLY AFDN AHNAK AKT1S1 ALKBH5 APPL1 ARHGAP29 ATRX BAIAP2L1 BCL7C BRD8 C1orf116 CCDC6 CD2AP CDC42EP2 CDC42EP4 CEP170 CNOT12 EEF2 EEF2K EGFR EHBP1L1 EPHA2 FLNC FOSL1 FOXK1 FRMD6 GRB10 GTF2F1 HDGFL2 JUNB KIF4A LAMTOR1 LARP1 LCP1 LIMA1 LMO7 LRRFIP1 MAF1 MAPK1 NDRG1 NDRG3 PALLD PANK2 PARD3 PATL1 PCBP2 PCIF1 PFKFB2 PHLDB2 PKP3 PLEC PLEKHF2 PXN REPS1 RPS6KA1 RPS6KB1 RTKN SAMD4A SGTA SHB SLC20A1 SLC9A1 SPTBN1 STK10 STMN1 TBC1D4 TMEM245 TNS3 ZNF185 ZYX
Column: 41388_2024_3206_MOESM2_ESM.xlsx-Supp_Table_1-Unnamed_1

Genes (23): ACLY AHNAK AKT1S1 ALKBH5 ARHGAP29 ATRX BAIAP2L1 BCL7C BRD8 C1orf116 CD2AP CEP170 EEF2 EEF2K EHBP1L1 FOSL1 KIF4A LARP1 PARD3 PKP3 SGTA SLC20A1 SPTBN1
Column: 41388_2024_3206_MOESM2_ESM.xlsx-Supp_Table_2-Unnamed_1

Genes (15): APPL1 CCDC6 CDC42EP2 CDC42EP4 EGFR FOXK1 HDGFL2 LIMA1 LRRFIP1 PANK2 PATL1 PCBP2 PHLDB2 SLC9A1 STMN1
Column: 41388_2024_3206_MOESM2_ESM.xlsx-Supp_Table_2-Unnamed_2

Genes (12): AFDN EPHA2 FLNC GRB10 GTF2F1 LAMTOR1 MAF1 NDRG3 PFKFB2 PLEKHF2 RTKN SAMD4A
Column: 41388_2024_3206_MOESM2_ESM.xlsx-Supp_Table_2-Unnamed_3

Genes (9): FRMD6 JUNB LMO7 MAPK1 PALLD PCIF1 REPS1 TBC1D4 TMEM245
Column: 41388_2024_3206_MOESM2_ESM.xlsx-Supp_Table_2-Unnamed_4

Paper: PMC11753358
